Paper: PMC10160047 (part 1 of 2)
Gene lists read by software from the paper's tables and supplementary files (Rummagene). Names were converted to human gene symbols, whatever the organism studied; row order is not kept.

Column: 41467_2023_38186_MOESM8_ESM.xlsx-top_markers-Myel1
Caption: Supplementary dataset 5
Genes (136): CNDP1 NFKBIA SLC17A7 OLFM1 IL1B CELF4 NRGN SYT1 GADD45B SOCS3 XBP1 HAPLN2 CADM2 PCDH9 ARFGEF3 HSPB1 UCHL1 GLUL SOX5 COX7A1 SLC16A3 NECAB1 SLC22A17 EGR1 NAMPT CH25H ANKRD65 UBB MAFF KLF6 CCL4L2 MOV10L1 PPP1R14A DNAJB1 NR4A2 IDS RPS10 TTC9B PHACTR3 EIF4A1 CD14 APBB3 TTLL7 FTH1 FXYD6 S100A8 SNCB RPS23 STMN4 CDK5RAP3 SULF2 NUDT3 GRIA2 RPS17 GPR183 CHN1 SERPINA1 MEIS1 HAMP PDK1 BEX1 TAGLN3 FOSB ENC1 MAT2A ATP1A3 ARHGDIA HILPDA EIF4A2 CEBPB NRXN1 YWHAH CLEC5A CATIP SNCG CAMK2A MOBP PEG3 MCL1 IER3 CCL3L1 SNRPN CGNL1 FAIM2 LRP1B TSPAN7 HSPA5 FOSL2 CD109 CLDN11 ZFP36 MT1G HSPA6 COL27A1 VCAN APLP1 PTGDS EGR3 DDIT4 ENO2 ADM GAPDH CCK OTUD1 THBS1 ANGPTL4 OSM DNM1 BEX5 RGCC B3GNT5 NR4A3 DUSP6 MAG SNAP25 RPL31 VSNL1 BCL2A1 NIBAN2 STMN2 EEF1A2 CRACD DDX3Y KIF1A VEGFA FOS LRTM3 IER2 CREG2 STXBP1 G0S2 SEPTIN4 NR4A1 NEFL RAB42 EGR2

Column: 41467_2023_38186_MOESM8_ESM.xlsx-top_markers-moTAM
Caption: Supplementary dataset 5
Genes (142): ALCAM ACSL1 TBC1D16 DSE MAP3K8 ZEB2 MERTK DTNA TLR2 VSIG4 GAB1 AP2A2 FMNL2 MSR1 CPQ DENND1A CADM1 ATG7 EPB41L3 CPVL CPEB4 NAIP MFSD1 CPM ALPK1 QTMAN DEPTOR AFF1 RASSF4 NPL DOCK5 TBC1D8 DAPK1 SLC16A10 WDFY3 ZNF618 STAB1 TBXAS1 TPRG1 SKAP2 SNX6 STARD13 FOXP1 HDAC9 NCKAP5 TRIO ANKS1A MYO5A FCHO2 PSD3 MAFB SUMF1 MRC1 NBPF14 FRRS1 STK3 PDE4B FMN1 CD163L1 PSME4 ADGRG6 FNDC3B SAT1 PLTP INSR RBPJ MARCHF1 F13A1 LRRK1 RUFY3 FAM110B FOXN2 FHIT ELL2 ADAP2 ACER3 CD74 KYNU SPIDR PDGFC MRTFA MAN1A1 PDK4 IFI44L TMCC1 DCAF6 PIK3R1 NOTCH2 TPST1 ENOX2 PPM1L RAD51B HCLS1 BACH1 ELMO1 SRGAP1 MTSS1 GPR137B MANBA SH3PXD2B PSTPIP2 VAV3 DNAAF9 ZBTB16 CDK14 IRAK3 IFI44 RNF144B FKBP5 DMXL2 MS4A4A SLC38A6 NBPF26 GCLC SESN1 NHSL1 MAN2A1 PTPRM MS4A4E KCNMA1 NBPF19 EPSTI1 SBF2 NT5C2 DPYD FCHSD2 PARP14 MITF KIF16B ZNF438 ARHGAP18 VMP1 ASAP1 MPZL1 FCGBP CD163 SLC36A1 RBM47 PRKCE TRPS1 RREB1 FTL

Column: 41467_2023_38186_MOESM8_ESM.xlsx-top_markers-mgTAM
Caption: Supplementary dataset 5
Genes (140): NFIC SNX29 SSBP2 AKT3 CYFIP1 OSBPL3 ST6GALNAC3 MKNK1 FMNL3 FGD2 RAPGEF1 SERPINB9 SEC14L1 SLC22A23 TNRC18 TLN2 ZNF846 SRGAP2 ARHGAP6 ATP8B4 TENM4 PIP5K1B ABR IL6ST SUSD6 KHDRBS3 CPED1 ULK2 TTC7B NAV3 USP6NL TBC1D22A LPCAT2 SH3TC1 PTPRE APPL2 RASGEF1C CSF1R PTK2 TMCC3 TANC1 ADAMTS17 HS3ST4 B4GALT1 GAB2 SRGAP2C AUTS2 DIAPH2 ITGAX RIN3 BLNK APBA1 WASF2 DLEU7 AZIN2 SYNDIG1 PFKFB3 WIPF3 RHBDF2 EEPD1 TMEM156 DENND4C ARHGAP22 FNIP2 SORL1 AXL SPECC1 MTHFD1L CTTNBP2 DOCK8 C3 MAP4K4 FRMD4A OXR1 HIVEP3 TBC1D9 UST PTAFR SMIM35 SDK1 PRAM1 TTC28 FARP1 CHKA CMKLR1 DIP2B RASAL2 MED13L PALD1 SLCO2B1 RYR1 SHMT1 ARRB1 MAML2 RAP1GAP2 NCOR2 FER KCNQ3 SORT1 MEF2C IGSF21 ZNF710 CLIP2 CACNA1A TTC7A ABCC4 KLHL5 PLCG2 GNG7 UBE2E2 DSCAM PTPRG RAP1A SERPINE1 NAV2 INPP5D IPCEF1 AP1B1 GLDN MAF SGK1 PELI1 KCNK13 SRGAP2B MCF2L SYK WDFY4 ITPR2 FOXP2 RNF130 DISC1 CMTM7 NAALADL2 ZDHHC14 MYO1E KCNMB1 FAM149A KCNIP1 CYRIA CTBP2

Column: 41467_2023_38186_MOESM8_ESM.xlsx-top_markers-prTAM
Caption: Supplementary dataset 5
Genes (143): ST3GAL6 RPS6KA2 SPARCL1 FABP7 RPS19 ZNF804A IL6R ZSWIM6 EYA2 RAB31 SLC1A3 RPS15 GNAQ LGALS1 TANC2 BAZ2B SH3RF3 TPK1 FRMD4B MGAT4A NCK2 SAMSN1 TRPM2 SLC9A9 DENND3 VASH1 CD63 RANBP9 LHFPL2 CAMK1D RNF150 DBI ST6GAL1 PTN WWOX MT2A CST3 LRMDA HSPA1A TGFBR1 SPRED1 CSF3R LYN C6orf62 IL1RAP SKIL SLC11A1 CEP170 SLC8A1 HTRA1 PPARD HCK SPATA6 EGFR ABCA1 CYRIB LIMS1 RTN1 USP53 IGFBP2 TBL1XR1 CORO1C FGD4 RPL36 RPS18 SOCS6 AKAP13 APOD SLC2A5 BNC2 TBC1D14 ATP5F1E DOCK4 CHSY3 UBA52 CDK19 CSGALNACT1 CSF2RA RPS21 BMP2K SDCCAG8 COXFA4 PRKAG2 CKB KDM6A HIF1A RGS10 SLC20A2 GNB4 APBB1IP SPP1 PADI2 ZFHX3 RPS2 TMEM163 PLXDC2 PICALM ARHGAP24 HSPA1B MARCHF3 CUX1 DAGLB MAML3 TNS3 BCAN CLEC7A FAM177B RIN2 STX6 CTSB CHST11 IFNGR2 ITGAV EPB41L2 CACNA1D TCF12 CHD9 RTTN MT3 NFIA RGS1 EVI5 IL13RA1 GPCPD1 SHISAL2A USP9X TCF4 SKI MEF2A SLC11A2 PTPRZ1 JAZF1 QKI HOPX ARHGAP26 PTPRJ ATP2C1 LDLRAD4 FAM135A LRRK2 TBC1D12 SPTLC2 SFMBT2

Column: 41467_2023_38186_MOESM8_ESM.xlsx-top_markers-Tcell
Caption: Supplementary dataset 5
Genes (145): CDC42SE2 BTG1 SCML4 PTPN4 PPP2R5C TXK PBX4 RESF1 SYNE2 S100A6 STIM1 IQGAP2 RHOH STAT4 KAT2B SLFN5 ATP8A1 TC2N EEIG1 CD44 TNFAIP8 SEMA4D TNIK RAB27A CCND3 CASP8 TSPAN5 ARHGEF3 CNOT6L ITGAL CBLB TTC39C ZC3HAV1 EVL PTPRC IKZF1 MYH9 ITK MBNL1 MLLT3 IKZF3 HLA-A ARHGAP15 RAP1B B2M RUNX3 NIBAN1 ITGA4 TOX FYN NLRC5 GNG2 ACTB SYNE1 DIAPH1 SLC38A1 TAPBP MDFIC PRKCH RBMS1 LCP1 PDE7A CASK TNRC6B FUT8 PITPNC1 SIDT1 PACS1 ETS1 CLU VIM CD2 STK17B ATXN1 CEP85L GFOD1 SIK3 RAP1GDS1 ANK3 STK10 GOLGA8A RIPOR2 TMSB10 GOLGA8B RPLP1 TMSB4X ARAP2 PIP4K2A TPT1 PCNX1 DNAJC1 TTC39B RPS27 IQGAP1 FNBP1 PPP2R2B HIP1 HLA-B NLRC3 SYTL3 UTRN CCSER2 KLRK1 PAM SKAP1 CD96 ADGRE5 STK39 LRBA FOXO1 BCL2 RPL28 BCL11B CD3G KLF12 PRKCQ MCTP2 FAM107B PYHIN1 SLFN12L DIPK1A CCDC88C MAP4 RPL41 CYTIP HLA-C OXNAD1 CAMK4 EMB GRAP2 INPP4B RABGAP1L PPP1R16B RASGRP1 ITGA1 PARP8 YWHAZ NCALD RPL13 CD247 RASA2 CCL5 LCK AKNA STK17A

Column: 41467_2023_38186_MOESM11_ESM.xlsx-CLU_correlated_genes-gene
Caption: this study are included in this article, its supplementary information files, and on GEO GSE22**8**  Supplementary dataset 8
Genes (517): KIF1B OSBPL11 SGK3 ACSBG1 CSTPP1 ZBTB16 RORA TEAD1 AHCYL1 FAM168A RBFOX2 PAM CTNNA2 CACNB2 CLIP1 CALM1 CLYBL NPIPB3 TCF4 FOS RPS11 TJP1 BCL2 ASTN2 REPS1 GJA1 CHI3L2 SEMA5A UBR5 ERBB4 PDLIM5 FAM135A AQP4 SRGAP3 PARD3B BTBD9 CALM2 CLASP1 NRXN3 CRYAB EFEMP1 NPIPB4 NCKAP1 PLXDC2 ANXA1 DDX17 ZNRF3 NTRK2 N4BP2L2 CDH2 C6orf62 DCLK1 PAMR1 KCNMA1 SIK3 NHSL1 REV3L ABI1 MEIS2 NLGN1 CKB TMEM178B FCHSD2 CDKAL1 AHCYL2 ADGRV1 IGF2R ACTN1 FMNL2 IMMP2L NAMPT SEC14L1 ARHGEF3 DOCK8 DENND1A KAZN SPIRE1 PTGDS UTY CDH20 ARAP2 RPS3A NBPF19 RUNX1 BIRC6 ANO6 LHFPL6 PCCA ADD3 ENTREP1 ELL2 CACHD1 MACROD2 EXOC4 RUFY3 MT-ATP6 NSMCE2 MAGI2 MGST1 EHBP1 ARHGAP26 FTH1 ARHGAP32 RERE LPP MRTFA ARID1B KCNIP4 EEA1 GSN FAT3 ERC1 PHLPP1 MT-ND3 FGD4 MAP7 ZFHX3 RPL30 KANK1 HERC4 FRMD5 RBM26 MT-ND4 NCOA1 ZNF609 DYNLL1 GALNT2 CAMTA1 VTI1A PHYHIPL LSAMP RALGAPA1 GRID1 FTO NRG3 FAM171B OPHN1 PPP2R2B ID4 CDC42BPA KCND2 MDM2 PREX1 ANKRD28 RYR3 HIVEP3 RPL29 KANSL1 LHFPL3 RPL7A GLUD1 GRIA2 ZCCHC7 F3 RPS18 PDE3B PRKCA PPP3CA KALRN DST MED13L ALDOA SRGAP1 DTNA TNRC6B UTRN PITPNC1 MMP16 LRIG1 SLC9A9 RANBP3L ZHX2 TRAK1 AUTS2 NUDT4 TANC2 TUBB2B TNRC6A RNF19A DAPK1 RGL1 IGFBP7 MLLT10 BAZ2B GPC5 LDLRAD4 SNTG1 SSBP2 RGMA OSBPL6 PIP4K2A APC GLIS3 MAN1C1 LTBP1 SASH1 CADM2 DPP10 CD63 KCNIP1 MSI2 AFF1 SLC44A1 FBXL7 ANKS1B STON2 LRBA TMCC1 PLPP3 QKI KCNN3 NUMB PDE4DIP RPS8 NCAM2 GLUL SYNE1 MYO10 KCNQ3 NFIB MAPK4 NAV2 PTPRJ SGCD TBC1D5 RGS20 PTK2 PAN3 GPHN SLC1A3 PRKD1 MAN2A1 NCAM1 PDZRN3 RPS6KA2 SPECC1 MAP4 NFAT5 MT-CYB SMYD3 SUMF1 ZFHX4 SCD5 LGALS3 DIP2B CAPZA1 WSB1 COL8A1 LIFR GNA14 IGFBP2 MT-ND1 TENM4 TPD52L1 NCOA2 MBD5 POSTN DBI CPE SLC20A2 PLEKHA5 EGLN3 CTNND2 TBL1XR1 ATP13A4 ANK2 VIM LIMCH1 BABAM2 CHD9 ETV6 ANKRD17 MT-ND2 WDPCP FABP5 TSC22D1 ITM2C ABLIM1 SPARCL1 ABR ARHGAP5 IRAG1 ENAH MAPK10 PON2 MTHFD1L ID3 SCAPER RIMS2 AGBL4 NES BCAS3 CD99 ACAP2 NALF1 ARHGEF12 SPTBN1 WDFY3 TLN2 NPAS3 AKT3 GSK3B LIMS1 CEP85L NTM PICALM RBM6 FOXO3 CSGALNACT1 ZHX3 TUBB2A MAP4K4 LAMA2 DAAM1 SLC11A1 SHROOM3 DOCK3 A2M DLG2 ARHGEF4 BMPR1A NTRK3 CDK14 RNF150 DGKG DNER POU2F1 FBXL17 TMTC2 TRPS1 CHI3L1 WWC1 APOE CNN3 FOXP1 RPS2 FIGN C3 MAP1B PDE4D NFIA RPL32 ADCY2 RIN2 MFHAS1 RDX MT-CO1 PTPRA LRRTM4 DCLK2 FGF14 ATP2B4 GAREM1 RASGEF1B FOXO1 RAD51B CUX1 WDR49 FNBP1 S100A6 CNTN1 STK3 STAG1 BMP2K SLC39A11 PCDH9 MT1E CLEC16A CST3 MSRA WNK1 HIF3A JARID2 RABGAP1L STK33 ERBIN TNIK TTC28 ATP1B2 ESRRG GPM6B FHIT NBPF14 ELMO1 MAP3K5 SLC4A4 MEGF9 PTPN13 DPYSL3 ITPR2 CCNY USP34 RPL12 NPIPB5 TPST1 RABGAP1 NEBL SH3PXD2B ARHGAP21 EIF1 MGAT4C TCF7L2 SBF2 MARK3 PBX1 DNAAF9 ARB2A SORBS1 TRPM3 CLU DPF3 DOCK7 DOCK5 PRICKLE2 KCNQ5 ROCK2 GPM6A ABCA1 DIP2C PRKG1 CAMK1D SFMBT2 UBR3 NF1 CARMIL1 TNC MACF1 CELF2 GABRB1 NAV3 SLC1A2 CADM1 CACNA1C CPEB3 BMPR1B B2M KMT2C CDH11 PREX2 ZFAND3 EPB41L2 S100A10 PLPP1 SLCO2B1 CTDSPL DPYSL2 ACYP2 GPD2 AKAP6 GAPDH ATP1A2 PPP1R9A WWOX C1orf21 PHACTR1 IGSF11 ASAP1 EXT1 ASPH NRXN1 LGALS1 MTSS2 PACS1 NEO1 SAT1 SFXN5 AKAP13 ADGRB3 HNRNPC SDCCAG8 ST6GALNAC3 CD44 RPS23 ARGLU1 MAST4 MT1X TNS3 MAGI1 TAOK1 SPP1 ARHGEF26 FMN2 CPQ C1QL1 AOPEP SDK1 MT-CO3 PRKN CPEB4 COLEC12 AHI1 NKAIN3 FARP1 EPS15 FUT8 ITPKB PCSK5 PARD3 PALLD SRPK2 TGFBR2 MKLN1 FUT9 ATXN2 EXOC6B MAOB WWTR1 CADPS ZSWIM6 PFKFB3 SOD2 GPC6 MT-CO2 FYN RPL18 DLG1 ATG7

Column: 41467_2023_38186_MOESM10_ESM.xlsx-tissue_state_sign-C
Caption: This analysis identified the top-differentially expressed genes unique to each tissue state (Supplementary Dataset **7**)  Supplementary dataset 7
Genes (639): RPF2 SMC3 IPO7 SCCPDH ELAVL1 MFAP1 COX19 MALSU1 BYSL TRAF2 TNFRSF19 ERGIC1 CENPE PGAP2 GSDME RAD51C PAICS ETF1 IGFBP2 KIAA1143 ZNF268 FANCD2 KNTC1 HMBS DDX55 CDC25C KIF18B CEP135 SPC25 TK1 ZNF16 REXO4 MCCC2 RCAN1 UTP15 INCENP DLGAP5 HSF1 BRCA2 MRPL45 WDR43 GMNN TGIF1 YBX1 IER5 DBNL RUVBL1 DKC1 RP2 ZNF92 CASP2 POLD3 CCDC18 SRP9 CCNB2 CEP152 CDKN2C CDC6 SF3B4 PLEKHA4 METAP2 ERI1 MACROH2A1 SHROOM2 NUSAP1 CEP131 RECQL G6PC3 UBE2C FUBP3 METTL13 HROB PSMC3IP BUD13 FDX1 DDX27 NTN1 LMAN2L CEP41 FBXO8 CIAO1 TYMS DNMT1 TOMM40 PLAC8 TUBA1C LONP1 GOSR1 FBXO4 MCM2 ZCCHC8 SGO1 ZFAND2A ZNF800 NCK1 NIFK FANCE PRPF3 EMG1 TACC3 RARS1 NUP88 RMI2 PPIL1 TOP2A MRPL1 MND1 POGLUT1 TNFRSF10B ADAM9 PSPH GAS2L3 CCDC90B NUP85 BUD31 PSMD3 SEC11A ABCF2 NUP155 MAGOH PDIA4 OXNAD1 LSG1 SMS UTP18 NABP2 PBK ITGAE TMEM161B RP9 DPF3 GINS2 AGPAT5 GNL2 NUDT5 GUSB UBE2T CCDC14 LIMA1 ZNF501 SKA3 LEO1 CENPA TPX2 PMS2 HPF1 H2AZ2 HMGN4 TNPO3 BAZ1B WDR4 HNRNPM RSL1D1 GSPT1 ETFA CENPK PRPF6 DHFR CDCA8 SMC6 HMGN2 C2orf76 ZNF195 CEP95 CHAF1B OTULIN NAA15 USP37 RARS2 WDR3 PSMF1 RFXANK INTS7 TIPIN PRPF40A SLC66A1 ANAPC7 BAZ1A SKA2 CLPB RACGAP1 RBBP5 GART POT1 MMP2 PINX1 ARHGAP42 HNRNPR STK32B EFTUD2 STK17A SLC7A6OS IQGAP2 RFC3 COA7 CEP20 CHERP SHCBP1 TRIM4 MTCH2 DCLRE1B DUS2 DDX56 MCM7 XXYLT1 CENPQ GNAI3 SNRPD1 TAF12 UBE2E1 XRN2 SNRNP40 NAB1 SAR1B SRP72 METTL2A HLCS CCNB1 DVL2 FASTKD4 CIP2A PM20D2 KNSTRN AEN RFC5 EIF4H ZSWIM7 LRR1 WDHD1 POLA1 SCP2 XRCC2 MTIF2 WEE1 AURKA UHRF1 SYMPK IL27RA DDX23 IL17RB MFF ZC3HC1 H2AX HELLS TBC1D31 GRK6 COMMD5 LMNB1 ELMOD2 DAP3 ATF3 NSD2 RAE1 ZNF263 NUDT1 RAB39A DDOST UTP6 POC1A CPVL RRAS2 E2F6 SIRAL1 FAF2 GINS1 KPNB1 MTHFD1 DERL2 EIF4EBP1 NSMCE1 TIMELESS DEPDC4 ARHGAP11A PBX3 FTSJ3 SNX8 TMA16 DNAJC2 STRADB SMC5 ELOA PDPN KIF14 GFM1 RCC1 RBL1 ZSCAN9 KIF18A NEDD1 STIL ARL13B ITGB3BP CLDN12 RRM1 SSBP1 PRIM2 NIPA2 ANP32B ARSB FAM111A RUVBL2 IPO11 BRIP1 GLOD4 TIMMDC1 PTN ACP1 KIF20B HMGN1 UCKL1 RAD51AP1 GPN2 DPM1 MAFF STEAP3 RO60 LIMD2 DPH5 CKAP2 CNOT9 LRRCC1 PRPF4 RCC1L LYPLA1 EIF2AK1 COMMD4 NIPSNAP2 DLAT GID8 XRCC5 HNRNPC STMP1 ORC3 LHFPL3 SFMBT1 SNRPC TOP1 BARD1 UMPS ZW10 PIF1 ZCCHC7 DYNC2I2 ZNF90 MRM2 NOP58 MAPRE1 COA1 TMX1 TCEA1 NFATC2IP CCNA2 KNL1 ZNF114 NDC80 EIF4E PEX13 MCM4 OIP5 PPM1G KARS1 OTOA SEM1 G3BP1 EIF2B1 KIFC1 FCF1 MVB12A PDAP1 PDIA6 PLGRKT ZNF696 TWSG1 PGM2 ABCE1 C21orf58 ELAC2 MCM3 RAD23B HAUS8 DCPS MCM8 PTGFRN TOPBP1 RSPRY1 CDKN3 ECHDC1 PCLAF CENPL CENPI THAP12 TMEM218 ZNF43 TNPO1 SH3GLB1 LYAR WDR5 ASF1B PRMT3 EXO1 PKIB CYP20A1 AIFM1 RUMY4 ASPM FBXL6 LEPROTL1 FAM114A2 BAX TSLIG1 H1-2 DEPDC1B MSH5 ASCC3 SNRNP200 TMEM187 DCBLD2 C5 TMED3 DARS2 RAB4A ECT2 SAAL1 EIF3E TSTD2 TBL2 SGO2 FBXO5 IDH1 ITPA PRKDC ARL6IP6 CGAS SSRP1 TCF3 KIF2C CENPP PGCKA1 EMC8 RALA TMPO EXOSC9 ZNF480 THOC1 NCAPG2 RFT1 STX18 LBR ZWILCH GALE DPY30 RFC4 RRM2 IFT25 BUB1 CDC26 KIF11 TBCA ESCO2 ZBTB26 YRDC SCFD2 C12orf43 CNIH4 AAR2 CCT6A KIF4A DDX19B NSUN7 HSPA14 DNTTIP1 IQGAP3 RFC2 PRIM1 NUP37 DESI2 TIGAR NCAPH KCTD5 SRA1 PPP1CC RIOX2 TMCO1 PTGES3 POLR1E PPP1R1C PAIP1 DECR1 DBR1 METTL2B MED27 CPSF3 TVP23B ZNF107 SLC35H1 RMI1 HSPD1 POLR2D GTSE1 UBE2J1 NUP160 EXT2 WRAP53 PSME3IP1 SRD5A1 CASP6 WDR76 RPAP3 AIMP2 COX18 CENPH PSMD14 MSANTD3 DTYMK CCDC142 RMDN1 CLSPN KPNA2 PPIH MRPS18B RRN3 CTNNBL1 CDCA2 EZH2 SLC2A4RG DNAJC17 DBF4 SF3A3 KLHL18 SASS6 NCAPG TPRKB MAPKAP1 RNF114 RBM18 AGMO EFHC1 COG4 TP53 PPCDC SMC2 DEK ALKBH3 CDCA4 POLA2 ARF4 WDR75 MLH1 CCDC15 CDCA7L SMC1A KCTD20 CHCHD3 ZNF18 DHODH AURKB NUF2 BFAR ACTR8 MAGOHB CASP3 BRCA1 DHRSX TYW1B TMEM242 ACADM PLK1 FANCI FARS2 SDHC AAAS DENR ST7L TRIM24 AK2 CENPF NDC1 SNX7 SRSF9 CENPU METTL23 APOLD1 POLR2G CCDC137 KIF23 IKBIP SLC39A6 BIRC5 PPP1R12A NAT10 CDCA5 PRR11 MXD3 HAUS1 RPA2 MOB1A ATAD2 SAE1 JPT2 C9orf40 ANAPC10 IMPACT CSE1L TPD52L2 DONSON MELK NME6 BCL7C DCAF13 SPC24 PGM3 ATIC LRRC59 TYW1 KIF15 ABCB7 KIF22 MRPL3 NOL11 SYNCRIP ZNF227 CKAP5 CEP295 ASAP2 GAR1 TRPT1 VPS25 MYBL2 PARPBP TNIP2 AR EIF2AK4 COMMD10 FBXL12 CHAF1A MPI CALU NUP205 TIMM29

Column: 41467_2023_38186_MOESM10_ESM.xlsx-tissue_state_sign-B
Caption: This analysis identified the top-differentially expressed genes unique to each tissue state (Supplementary Dataset **7**)  Supplementary dataset 7
Genes (798): DNASE2 AUH MATN2 SF3B4 PHF6 MELK ARHGDIB IKZF1 WDR47 BTBD19 CLIC1 BRWD3 PPP1R1C MEF2D BUD13 TUBA4A MYO7A TET3 RHOA KCTD16 ZNF138 POR GSPT1 PCDH11Y INPP5A NEMP1 ASIC4 TXNL4B SNRPD1 KIF4A ABCC3 NEURL1 FKBP7 ITPKC ARMCX6 MIS12 UTP15 VANGL1 H4C3 MCM9 AGPAT5 SQOR TUBA1C VPS54 HERC6 CNTN5 ST8SIA4 WNT7A HLA-DQB1 SH2B2 RAB4A PARVG UBE2T CAMKK1 RNF14 LIMD2 ESPL1 NCKAP1L VWCE BMAL2 TMEM187 CMPK1 INTS7 SHKBP1 SH2D4A CHCHD3 PI4KA CENPL AEN ARHGAP42 BRCA2 CCDC88B KCNIP4 RNF135 CD58 TERF2IP RASL10A STAT4 C1RL NPIPB13 VAC14 CMC1 PLK1 DHRSX RNPC3 NTN1 KBTBD11 HLA-DRA PBK CCNK ILF2 KCNIP2 ITPR1 JPH1 CRISPLD1 THRB PLBD1 MX1 ARMCX2 CENPF BLM SSBP3 MAPDA AZIN1 CEP43 IL34 PRKCG CCDC18 PNCK NBEA OIP5 PYM1 SULF2 RAB20 CHST15 CMTM4 MVP BCL2A1 SAMD10 SKA3 FLNC GALNT8 DBR1 LRFN2 GRM5 PIGX AMBRA1 FJX1 YJEFN3 PLK4 CHAF1A CASP7 ENG GRB10 AIMP2 IL18 KLF6 SEC13 IRAK1 MLXIPL ASF1B S100Z RASSF5 CSK CD300A TCAF2 SNAPC1 NSMAF TUBB GRPEL1 MRPL1 SLC50A1 ACTA2 KCNJ6 TACC3 LDB2 PPCDC RYR3 PMP2 HMGB2 PCDHGA10 CD96 CORO2A PLB1 KRR1 NHSL2 MAPKAP1 NAPB PIK3CG HLA-DQA1 HNRNPA1L3 ADAT2 KCNMB1 DDX55 KIF11 LAT2 TEF GAR1 ALDH16A1 DNALI1 KIAA0040 RNF208 UQCC3 SLC38A6 ANTXR1 TMEM196 ZNF114 STING1 CPNE4 TMEM185A TFEC PPP3R1 ZIK1 CTSS BIRC5 DOCK11 CMIP SLC25A53 GABRB1 F13A1 GSAP NR4A3 UBA7 TNFRSF19 NELL1 FBXO5 TXNDC12 SLC1A1 GNA13 NEMP2 RCAN1 TMTC1 GOT1 TRIM38 ZNF250 PDLIM1 PIK3R6 LINGO1 SUV39H2 C1QA GNAL SLC12A8 MSR1 ID3 PALD1 STXBP5 CASP9 MAGEF1 GALE HSD17B11 RAB3A CDC25A CIITA RELT S100A8 WDR4 FBXW7 ZC3HC1 TP53I11 JPT2 JAK3 SP140L LLPH FAM81A NECTIN3 SLC16A3 CAMK2A KCNJ4 SART1 VIM CENPK RAD51AP1 ZNF618 SPMIP4 DLAT DUSP28 ARHGAP29 CCDC3 RPL39L CDKN2AIP TPRKB MMP17 STEAP3 RAPGEF2 POLA1 PPP1R1B BICRAL CLEC2B OCEL1 KSR2 CYFIP1 CCN1 SPC24 ATAD1 SPSB4 HNRNPAB ACKR3 C6orf118 ZC3H12D POC1A HGF DLG4 TNFSF10 PSD BUD23 PPIL4 ORC1 ARHGAP45 CAPN5 ZNF329 ECHDC3 MTHFD2 ADGRL2 CHAF1B RGS20 PLPP4 PSD3 L1CAM AR PRKCE SLC67A2 GIT1 ALK CHD5 FAH ZNF473 SPI1 GGCX ITGA1 XRCC5 NFKBID CENPQ ASIC2 KCNAB2 CIP2A NLRP3 EHD4 ZDHHC16 BEST3 TYROBP ERGIC1 CPSF3 DMTN AURKA CCDC92 CFAP44 PLA2G4A RAB26 GRIN2B OLFML2B TTC8 NEURL2 PELI3 ZNF263 IKBKE CISD3 DNM1 MTCH2 GRAMD1A UNC93B1 CCL4 XRCC3 ARHGDIG NCF1 SNCB RAB13 NUP93 SLC7A7 MFAP1 IFI27 PDGFC ZNF90 SLC39A1 STOX2 H2AZ2 DCAF4 LILRB4 C9orf40 CLP1 TRIM4 SNX12 RIMBP2 TMEM132E ADGRA2 RFX2 EPHB3 HEXB MAPK8IP3 CKAP2 FCGR2A PRR11 PCLO AHRR HCK QPCTL HFE TNFRSF10B CORO1B MNS1 RP9 FLI1 SUSD1 PARPBP ADGRA1 ELAVL2 CASP4 ALDH9A1 C3 KYNU DEF6 GCNA LAIR1 POLQ MCM4 RFX5 HMGN1 ISG20 ARHGAP24 GPR171 LYPD1 DLGAP5 PDPN NPTN PIP5K1C NEDD4L EGR3 RAD54B PCDHB13 NCAPH DPF3 GINS1 ARHGAP11A BTN2A2 MR1 C5orf63 DSE SLC25A51 FGR MYBL2 DERA ZNF35 CALB2 CHMP4A GRIN2A CDKN1A ALKBH8 IER5 S100A11 LASP1 PPP3CB SNTG1 KIAA0513 AURKB TOP6BL PRRG4 TREM2 GPN2 POLM CALN1 IGLON5 DENND3 DBF4 ZWILCH CTSA ADAM11 DPYSL3 ZNF620 ASPM EIF4EBP1 GPC6 NEDD1 PLPPR5 PYCARD BCAT1 EMP3 KIF3C TENM3 CSDC2 RP2 KIF18A CEP41 POLE4 TUBA1B RRM2 TSTD2 GABRB3 CDS1 STK32B MASTL GRIP2 COQ2 PPL PLAUR KCNH7 PSMC3IP N4BP2 TAP1 AGAP3 TMEM45A KCNK10 IL17RD TNFRSF1A SLC2A8 ATP1B3 POLR3D AFAP1 APH1B NADK SNRNP200 MAGOH EIF4E3 ABRACL PCSK2 RTN1 LRFN5 CPXM1 MCM7 ZNF483 FBLN7 SYNJ1 IL27RA PLCXD1 SPATS2L PSMB9 GADD45B GUCY1B1 GSE1 SRSF9 CA12 PCGF2 MTERF4 EZH2 FPR1 BRCA1 FBP1 IDS RNASET2 MPND FGD2 RGS22 GRIPAP1 CCNB2 LY96 TNFRSF10D PIPOX GMPPB TMEM8B PINX1 ONECUT2 CIMAP1B CRTC1 UNC5A TCAIM STAMBPL1 SPEF1 NSUN7 CPVL BIN2 RUBCNL ANXA2R PPP6R2 BSN CACNB1 OLFM3 CDKN2A MOGS FCGR3A CTSB SLC25A23 SPRYD3 SLC16A14 DDX27 FANCD2 JPT1 QNG1 C2orf76 ARHGAP44 RBM47 TP53 SH3TC1 KCNK6 ZER1 SPHKAP GFER LTBR ENTREP2 TACC2 SESN2 NOS1AP KLC1 MKI67 NPAS1 PREX2 NEK6 LARGE1 CLPB MCCC2 ILRUN SLC19A1 TUSC3 S100A6 NALF1 PXN PTPRC AAR2 GPR85 NIPA2 CTSH CASZ1 KCNN1 GINS2 DNAJA4 OTOA PTGFRN PRKACB LMNB1 LAP3 TRPM4 DEPDC4 HCLS1 CDCA8 GALK2 SMAD1 PTK7 HPCAL1 FCGRT IDH1 MAP2K4 NID1 PDE1A HROB MAPKAPK3 SNCG SGO1 CYTIP TIGAR CENPI SNX18 ARL13B KCNG2 FCF1 CDCA4 PCDHB10 PTPRR SEMA4A CDC7 BRIP1 TBX15 DTX2 IQGAP3 HLA-E RGS1 GRIA4 ANP32B HAS2 DMRTA2 ZNF16 PUDP JPH3 VGF RAB3B CDC25C KYAT3 SRD5A1 NEFL PLAAT4 CNTFR GLIS3 DTX3L ATAD5 KAT8 PAK1 PTP4A3 ANKRD29 WAS CDK1 PRPS2 CGAS LPAR6 CLVS2 PLAC8 UBE2C PGM2L1 PSME1 VWA5B2 FANCF CCDC137 KIF15 TIMELESS CD163 SYT1 BRIX1 CDC6 GAREM2 RND2 SYNPO PGPEP1 FKBP11 FAR2 ERICH3 PLD3 USP9Y SCN1A CEBPD EHD3 RIGI SEZ6 KCNAB1 HS6ST3 SYNE2 DRAXIN DSN1 RTN4RL1 NUDT22 IL4R PRSS23 BUB1 ANKRD13D GUCY1A1 KDELR2 TBC1D9 THOC1 AKAP11 KPNB1 TXNL4A NAPRT CHN1 HLA-DMB BTN3A1 IDUA ANK2 HLF ZNF726 MAP3K10 SELENOH ZNF677 MICAL2 CDC26 CA8 ZNF92 LOXL3 IRAK2 PNPLA7 DCPH1 POP1 BRD1 MED9 DSCAM NMNAT2 EMB KIAA1217 TOP2A SH3BGRL2 XRCC4 HLA-F PRKCB MERTK LHFPL2 LPAR5 ATG5 KIF1C LPCAT1 GRAMD1B ZFP36L2 PSME2 TVP23A PPIL1 DCTD TRPT1 IQGAP2 CDK11B PRIM2 PRKCH TMEM107 LONP1 CENPV CABIN1 SAAL1 NSF NTNG1 ESCO2 TAPBP CPLX2 SHFL RASGRP1 ZNF267 DRAM1 CKS2 SKA2 SAMD9 CDT1 ZBTB26 DCN CCT4 DDX60 MIGA1 NPTX1 KIF23 TAGLN2 NR4A1 ADCY8 RCN3 PREPL FAM111A S100A9 CCT6A MDN1 SMC5 RAB39A CHCHD7 FAM86B1 KCTD12 SLC2A5 PLTP SIGLEC9 GSG1L ALOX5AP MEX3A

Column: 41467_2023_38186_MOESM10_ESM.xlsx-tissue_state_sign-A
Caption: This analysis identified the top-differentially expressed genes unique to each tissue state (Supplementary Dataset **7**)  Supplementary dataset 7
Genes (344): AGAP3 CDS1 MMD ACOT7 UBR3 RGS4 KIAA1217 PPL NECTIN3 PPP2R2C CAMKK1 ATP6V1G2 GRAMD1B LIN7B KBTBD11 GALNT18 GRIP2 CALCOCO1 ELAVL2 CALN1 PDE5A KCNIP4 SRRM4 CCDC92 FAM131A RTN1 BSN ADAM11 PELI3 SH3BGRL2 RIMBP2 SNCB ELK1 RGS7 PITPNM3 TDRD9 PREX2 TUSC3 CSDC2 PLEKHM3 INTS6L SLC25A30 PCLO FAM153A SLC1A1 KCNN1 PHF24 BICRAL CACNB1 BTRC MICAL2 NECAB2 CYFIP2 DMTN SLC9A1 ADPRHL1 NALF1 PTER CMIP NOS1AP SYN1 MAP2K4 ANKRD33B NPTX1 GALNT9 PRKCG KCNJ4 CALY KCNK10 PRKCB SPRYD3 OGDHL INPP4B GOT1 TMTC1 NEURL1 ANKRD29 CADM3 PNPLA7 OLFM3 RGS20 DCN THRB CDH22 PPP6R2 MEF2D NHSL2 NPTXR DNAJA4 KCTD2 RASGRP1 KCNT1 TMEM91 PIP5K1C CPEB3 NEFM LRRC2 GABARAPL1 RAPGEF2 STEAP2 TSPYL2 RBFOX3 PI4KA FRRS1L ATP2B3 NOXA1 PAK1 LRFN5 CABP1 TP53I11 GIT1 SPHKAP TUBA4A PPP3R1 NSG2 NBEA PRKACB TMEM8B LYNX1 MPND KCNAB1 WDR47 ATF7IP2 ICAM5 GRIN2A ILRUN HPRT1 BRINP1 KLC1 TERF2IP NCDN SPTBN4 SNCG KIF3C PHACTR2 NELL1 KCNH3 ENTREP2 CLVS2 OCRL GLS AMBRA1 ZER1 CPLX2 ATP6V1H PDE1A SYNPO TET3 GCNA CALB2 RAB15 KCTD16 JAKMIP1 EIF4E3 HLF SLC12A8 RNPC3 EHD3 HPCAL1 SYT7 CPNE4 SYNJ1 NEDD4L IL34 ERICH3 DGKE KCNIP2 SULT4A1 YWHAH RAB3B RAP1GAP CDH7 YWHAZ MIGA1 MAP3K10 SORBS2 YJEFN3 STXBP1 UNC5A TMEM130 DLG4 KCNC3 PTEN NRGN CABIN1 DLG2 STOX2 CHD5 LY6H NEUROD2 NPIPB3 AUH DNAJC12 STX1B VSTM2L SLC25A23 NPAS1 PTPRR PHYHIP LDB2 MAPRE3 JPH1 RTN4RL1 CRTC1 KCNJ6 SYT1 KNDC1 KCNQ3 GRIA4 BCL11A INPP5A CLIP3 RUNDC3A KLHL3 STXBP5 LINGO1 KSR2 PCDH11X DNM1 SPEF1 HSPA12A GRIPAP1 ITPR1 EPHB6 TPD52L1 SNCA LMBRD1 NPTN FBXW7 ANK2 NEFL ARHGAP44 ADGRL2 LARGE1 NSF ZNF483 RIMS2 NRIP3 PDIA2 NAP1L2 CFAP44 ZDHHC17 GNAL PTPRT GABRB3 PCDH11Y SSBP3 LMTK3 SHANK2 ENO2 RIMS3 JPH3 BEX5 VWA5B2 CNTN5 SHOC2 TMEM65 PLD3 PREPL PPP1R1B CACNA1C KCNK12 CLSTN3 GRB10 PORCN PAK5 PTPRN PRKCE ARHGDIG RAB26 LRFN2 HS6ST3 DOK6 TAMALIN SLC9A6 TSPYL4 PCSK2 KIAA0513 RASL10A BRD1 ATXN7L3 COX7A1 ERC2 AKAP11 GRIN2B CHGA HPCAL4 RAB3A PDE2A NTNG2 RGPD8 PPP3CB GALNT8 CA11 NPIPB13 SHANK3 IQSEC2 INA KCNAB2 CAMK2G ATP6V1A MDN1 ADAMTS8 CDYL2 FBXO41 CMTM4 TNFRSF25 IQSEC3 TAGLN3 CAMK2B SYNE1 CHN1 PRMT8 PGBD5 PNCK TESC GALK2 RNF208 TBC1D9 STMN2 NETO1 PSD3 MAPK8IP3 CEP170B CAMK1D ATAD1 IDS FAM81A TMEM38A LONRF2 SNAP25 NMNAT2 STX1A SEMA4A RAPGEF4 CAMK2A CCDC3 SLC9A5 ASIC2 TEF NAPB TENM3 GABRB1 PSD

Column: 41467_2023_38186_MOESM10_ESM.xlsx-tissue_state_sign-Unique_B
Caption: This analysis identified the top-differentially expressed genes unique to each tissue state (Supplementary Dataset **7**)  Supplementary dataset 7
Genes (445): BEST3 CNTFR TAP1 NEURL2 CDKN2A TMEM132E BCL2A1 MSR1 ESPL1 TMEM185A CD58 GRAMD1A CEBPD KYAT3 DTX2 TCAIM IKZF1 CENPV KCNH7 S100A8 NTNG1 SLC7A7 CTSB JPT1 PTK7 ANKRD13D FANCF RPL39L ADCY8 HFE CHMP4A RUBCNL AZIN1 NR4A1 LOXL3 ZNF138 BTN2A2 ZIK1 ZNF35 PHF6 TRIM38 LY96 UQCC3 MOGS HLA-DQB1 PIGX SLC2A5 RAD54B LHFPL2 VAC14 ISG20 PLAAT4 OLFML2B FLI1 PRSS23 HLA-DMB MAPKAPK3 NUP93 MVP NCKAP1L SESN2 APH1B HNRNPA1L3 HLA-F DMRTA2 ADAT2 CASP7 ZNF677 POLQ VANGL1 ID3 RGS1 ACTA2 LPCAT1 ILF2 DCPH1 ZDHHC16 HNRNPAB KIAA0040 BUD23 HCK KCNK6 MNS1 CDK1 CCN1 DNASE2 SH3TC1 C1QA N4BP2 RAB20 TAPBP RIGI SNTG1 SNAPC1 NUDT22 GSAP TFEC GMPPB TNFSF10 PCDHB13 DCAF4 TVP23A NEMP1 ZNF473 CLEC2B NADK RASSF5 IRAK1 SLC39A1 PRKCH ALOX5AP SMAD1 BCAT1 S100A6 PMP2 ECHDC3 PLB1 BRIX1 ITPKC BTN3A1 CEP43 DTX3L TMEM107 ADGRA1 SLC16A3 F13A1 SLC25A53 TOP6BL SH2D4A QPCTL SULF2 PLA2G4A CDKN1A VPS54 NSMAF PSME2 FGD2 PLPP4 FAH MEX3A ARHGAP24 CHCHD7 PDLIM1 HSD17B11 SPSB4 GNA13 MERTK RHOA HLA-DRA ATP1B3 SH2B2 CASP9 HGF GFER RELT DRAXIN CLP1 GADD45B TAGLN2 PIPOX KRR1 RBM47 CSK VWCE TNFRSF1A SAMD9 RFX2 ALDH9A1 SNX18 PYM1 KDELR2 PRRG4 LPAR5 CIITA LASP1 COQ2 GSE1 CDC25A ABCC3 VGF TUBA1B FCGR2A NFKBID SHFL ST8SIA4 CCT4 ALK ZC3H12D PSME1 TXNL4B PIK3R6 MKI67 MAPDA CA8 CD300A HERC6 KYNU FCGR3A NLRP3 FLNC NEK6 KCTD12 NEMP2 PLK4 PTP4A3 AHRR PARVG BRWD3 XRCC3 POLM GUCY1A1 FBLN7 ABRACL SLC67A2 TBX15 XRCC4 PLPPR5 ALKBH8 RND2 CTSA NID1 ZFP36L2 ZNF329 TYROBP LPAR6 IL18 TMEM45A MTERF4 C1RL H4C3 CISD3 S100A9 SLC19A1 HEXB ANTXR1 C5orf63 LAIR1 GRM5 EMB MTHFD2 RNASET2 FGR DSE IFI27 ZNF250 SLC2A8 NAPRT STAMBPL1 HCLS1 MAGEF1 USP9Y RNF14 FPR1 UNC93B1 IRAK2 ARHGAP45 TRPM4 EPHB3 ARHGAP29 LLPH DERA CKS2 AFAP1 CHST15 SYNE2 LYPD1 DSCAM JAK3 GPC6 MLXIPL HLA-E SQOR CTSS ANXA2R SIGLEC9 SLC38A6 DSN1 HMGB2 PUDP TACC2 TNFRSF10D HAS2 BLM HLA-DQA1 SUSD1 ARHGDIB SELENOH IDUA RYR3 PCDHB10 CYTIP PCDHGA10 FBP1 VIM CCL4 SNX12 DCTD POP1 PCGF2 ASIC4 SPMIP4 SPATS2L KIF1C SLC16A14 PRPS2 ADGRA2 CD163 DENND3 DDX60 PLAUR EMP3 IKBKE KCNG2 STAT4 CCDC88B CDKN2AIP PLTP MASTL DEF6 LAP3 CYFIP1 RGS22 CASP4 PYCARD UBA7 ATG5 PGPEP1 FAR2 PIK3CG CDT1 S100A11 BIN2 GUCY1B1 IL4R MATN2 CA12 SAMD10 CDC7 PDGFC PPIL4 ONECUT2 FJX1 POLR3D POR MR1 SCN1A WNT7A NR4A3 MX1 FKBP11 CD96 TUBB FCGRT CMC1 BTBD19 SUV39H2 WAS C6orf118 STING1 DUSP28 SART1 CTSH PLCXD1 MED9 LILRB4 CORO2A PALD1 L1CAM ACKR3 ORC1 TREM2 ZNF618 FAM86B1 ZNF267 IL17RD ATAD5 DOCK11 CMPK1 TTC8 QNG1 GLIS3 DPYSL3 EHD4 GPR171 SLC25A51 OCEL1 SPI1 EGR3 KLF6 ENG ITGA1 MYO7A LAT2 CIMAP1B RCN3 ARMCX2 TCAF2 TXNDC12 KCNMB1 ZNF620 ZNF726 RAB13 S100Z PGM2L1 PLBD1 BMAL2 KAT8 CPXM1 MIS12 LTBR SHKBP1 PTPRC NCF1 GGCX TXNL4A ALDH16A1 CORO1B CLIC1 CAPN5 MCM9 GPR85 SP140L DRAM1 DNALI1 IGLON5 GSG1L CDK11B C3 PSMB9 SEZ6 MMP17 ARMCX6 POLE4 RFX5 SEC13 TMEM196 GAREM2 CCNK RNF135 PXN FKBP7 SLC50A1 CASZ1 GRPEL1 CRISPLD1

Column: 41467_2023_38186_MOESM5_ESM.xlsx-top_markers-gl_Mes1
Caption: cluster-to-cluster comparisons. The top 150 genes were selected and are provided in Supplementary Datasets **2**  Supplementary dataset 2
Genes (147): LSAMP TNC NPAS3 SIPA1L1 SAMD4A PMP2 FNBP1 SQSTM1 CLIP1 DTNA NPIPB5 QKI BCL6 PNISR FERMT2 IRS2 PFKFB3 DPP6 ABCC3 NRCAM GFAP YBX3 PRUNE2 PJA2 GOLGA4 SLC1A3 ARAP2 PALLD TRIM9 RASSF4 BMPR1B ATP2B4 NCOA1 REV3L SLC4A4 ERBIN ARHGEF4 TNIK CD44 DPYSL3 FYN SPOCD1 ACTN1 FLNA SORBS1 RGMA CNN3 KANK1 PDE8A WSB1 AHCYL1 MACF1 SOD2 PON2 GOLGB1 MAP1B RBM39 RNF19A ABCA1 UBR5 DCLK1 VGLL4 LPP LIFR TSHZ2 AKAP12 RUFY3 LHFPL6 CTNND2 FRMD5 NFAT5 WLS PGM2L1 JUN LRP1B CALD1 DCLK2 WWTR1 NAMPT STAT3 PCDH9 NAALADL2 KMT2C BICD1 NCAM2 TRPS1 NTRK2 MBD5 RNF213 TPST1 NAV2 DOCK7 F3 CCNL1 FOXO1 CAPN2 SPARCL1 CHI3L1 MAP4 ARHGEF3 AOPEP SLC25A37 MKLN1 CPEB4 MARK3 SPAG9 CNOT2 MED13L SPTBN1 KCNN3 KIF1B SRGAP1 IFI16 APC MSI2 TRIO HAP1 AKAP13 SFXN5 VEGFA UBE2H GABBR1 LYST ENTREP1 GATAD1 LRIG1 ADGRV1 ITPR2 ZNF608 VPS13C TENM4 TANC1 ATP1B2 AFF4 ITGB8 ZNF292 ZBTB20 NFASC DPY19L1 SYNE1 FN1 ID4 N4BP2L2 CAMK2D DST DDX17 TNRC6A
